Source: Rummagene, which extracts columns of genes from supplementary tables. Genes are given as human symbols even where the study used another organism, and not in the table's order.

Genes (28): CCL2, CCR7, CD163, CD19, CD2, CD3D, CD3E, CD68, CD79A, CD8A, CD8B, CEACAM8, HLA-DPA1, HLA-DPB1, HLA-DQB1, HLA-DRA, IRF5, ITGAM, KIR2DL1, KIR2DL3, KIR2DL4, KIR2DS4, KIR3DL1, KIR3DL2, MS4A4A, NOS2, PTGS2, VSIG4
Column: etm-25-06-11952.nxml--Biomarker
Caption: Correlation analysis between SPTBN2 and biomarkers of immune cells in LGG are presented in **Table III**  Correlation analysis between SPTBN2 and biomarkers of immune cells in LGGCD3DCD3ECD2CD8ACD8BCCL2CD68CD19CD79ANOS2IRF5PTGS2CD163VSIG4MS4A4ACEACAM8ITGAMCCR7KIR2DL1KIR2DL3KIR2DL4KIR3DL1KIR3DL2KIR2DS4HLA-DPB1HLA-DQB1HLA-DRAHLA-DPA1CD11c/ITGAX

Paper: PMC10161196
